Gene lists read by software from the paper's tables and supplementary files (Rummagene). Names were converted to human gene symbols, whatever the organism studied; row order is not kept.

Genes (8): GPC1, GPC3, GPC4, GPC5, GPC6, PPIA, SDHA, TBP
Column: fcell-09-781172.nxml--Genes
Caption: (Perrot et al., 2019). The primary antibodies used in this study are presented in **Table 3**  List of primary antibodies used in immunoblotting and co-immunoprecipitation experimentsActinADAM17c-MetGPC1HGFSDC1VEGFVEGFR2

Genes (7): ADAM17, GPC1, HGF, KDR, MET, SDC1, VEGFA
Column: fcell-09-781172.nxml--Recognized_proteins

Paper: PMC8692797
